Paper: PMC12804900
Source: Rummagene, which extracts columns of genes from supplementary tables. Genes are given as human symbols even where the study used another organism, and not in the table's order.

Column: 41467_2025_67900_MOESM4_ESM.xlsx-Figure_3-Figure_3g; 41467_2025_67900_MOESM4_ESM.xlsx-Figure_3-Unnamed_16; 41467_2025_67900_MOESM4_ESM.xlsx-Extended_Data_Fig_3-Extended_Data_Fig_3l
Genes (7): APOBEC3G, APOBEC3A, APOBEC3C, APOBEC3F, APOBEC3H, APOBEC3B, APOBEC3D
